Paper: PMC4790753
Source: Rummagene, which extracts columns of genes from supplementary tables. Genes are given as human symbols even where the study used another organism, and not in the table's order.

Column: v1.xml-Table_1-Overlap_protein
Genes (31): HDAC1 CDK6 MYLK KDR HDAC5 CDK4 JUN FUCA1 CTSL BCL2L1 PLOD3 NPR1 NR1I2 PDE7B IRS2 RORA NTRK1 PDE1B LOX GSK3B RAD51B ADCY4 PDE6B BTK ACO1 HDAC6 CDK2 DNMT1 TFRC CCNB1 PDE3B
